Source: Rummagene, which extracts columns of genes from supplementary tables. Genes are given as human symbols even where the study used another organism, and not in the table's order.

Genes (8): SETD2 MUC16 PBRM1 DNAH9 ERBB4 MTOR TTN BAP1
Column: JO2022-2124088.pdf-15-VHL

Genes (9): SETD2 PBRM1 HMCN1 ATM LRP2 MTOR BAP1 KDM5C TTN
Column: JO2022-2124088.pdf-15-VHL_1

Paper: PMC9759391
